Gene lists read by software from the paper's tables and supplementary files (Rummagene). Names were converted to human gene symbols, whatever the organism studied; row order is not kept.

Genes (12): CLCC1, KCNK6, MCOLN1, MCOLN2, MCOLN3, MFSD8, OCA2, P2RX4, TMCO1, TMEM175, TPCN1, TPCN2
Column: physrev.00025.2023.nxml-Table_1-Name

Genes (10): CLCC1, MCOLN1, MCOLN2, MCOLN3, MFSD8, OCA2, TMCO1, TMEM175, TPCN1, TPCN2
Column: physrev.00025.2023.nxml-Table_2-Name

Paper: PMC11381013
